Paper: PMC3859562
Source: Rummagene, which extracts columns of genes from supplementary tables. Genes are given as human symbols even where the study used another organism, and not in the table's order.

Column: pone.0082125.s005.docx-0-Symbols
Caption: expression following BACH1 depletion. Specifically, 80 genes were increased and 88 genes were decreased (**Table S1**)  All genes differentially expressed (p<0.001) from BACH1 depletion in a TNBC cell line. Gene up-regulated (left three columns) and down-regulated (right three columns) through stable expression of shBACH1 when compared to vector control in MDA-MB-231 derived 1833 cells.(DOCX)  Click here for additional data file
Genes (78): GABBR2, AK4, LSP1, GFPT2, MAP3K20, PLCB4, VTA1, COX7C, ZMAT4, NUP210, ADAT2, TULP3, PCDHB3, NPEPPS, ADD2, ADGRG6, KCNAB2, NCR3LG1, FUCA2, ATXN7L3B, FBXO30, CYB5A, MTHFSD, C3, PLD5, RAB15, CTDP1, LTV1, PLXNA1, RHOB, SLC1A3, EYA4, MRPL39, TMPRSS15, AVPI1, TCAIM, KLF11, GCLM, SF3B5, HMOX1, AIG1, MYBL2, GPR17, SFXN2, CDH18, EIF4E2, AGAP2, EPHB4, PEX3, MED23, EEF1A2, TBPL1, PIK3CG, GLB1L2, BST2, HS6ST1, RABL6, SLC18B1, PLCD3, PHACTR2, DMKN, HBS1L, REPS1, INHBB, SCARA3, CMTM3, F13A1, FAM234B, STX11, SCARB1, RAP1GAP2, DMD, PCSK6, WNT7B, AHI1, CCDC28A, PERP, SHANK1

Column: pone.0082125.s005.docx-0-Symbols_1
Genes (82): C18orf54, PRR16, PELI1, VPS35L, CHRM3, FRMPD4, MGAT4A, AK9, SKIL, DDX60L, RNF19B, MAPK13, ENTPD3, FHIP2A, DYM, RASGRP3, EFEMP1, ANOS1, RFPL4A, PIAS2, RAD50, PRDM1, RIOK3, PLAT, LRRN1, H2BC1, SELENBP1, NAP1L3, TMEM45B, SACK1A, BMPER, HS3ST3B1, COBLL1, MAGEC1, ALG10B, AFG1L, MACIR, EHF, TSPYL5, FHOD3, HERC3, IL7, OSBPL6, ATP8B1, EPB41L4A, ARPP19, ADGRF5, TGFBI, IFI27, LOX, MYCT1, RCAN3, AMPH, SPOCK1, PLEKHA7, FIG4, MEX3C, WASF3, NARS1, SGMS1, ADAMTS1, ANO5, MAML2, ZSCAN30, TLR4, LRP1, SAMD12, TNFRSF11B, FNDC3A, NIPAL3, TIE1, GALNT14, EMB, CD177, SMAD4, GSPT2, STXBP2, PDE1C, TBXAS1, PTGR1, CYP24A1, CCDC80
